Paper: PMC8496054
Gene lists read by software from the paper's tables and supplementary files (Rummagene). Names were converted to human gene symbols, whatever the organism studied; row order is not kept.

Column: 12885_2021_8794_MOESM5_ESM.docx-2-Primers_for_qPCR_h
Caption: Primers and antibodies used in this study is provided as Supplementary Table **S2**  Additional file 5: Suppl. Table S2. Primers and antibodies used in this study
Genes (28): PLK1 CCNB2 NEK2 KIF20A YAP1 TEAD4 B2M MAD2L1 MCM2 SERPINE1 DLC1 CEP55 TTK FOXM1 TPX2 TOP2A MCM3 AURKB RPL41 MCM7 UHMK1 CCNB1 CCN2 AURKA ANKRD1 CDC20 PRC1 AJUBA
